Paper: PMC9859931 (part 2 of 2)
Gene lists read by software from the paper's tables and supplementary files (Rummagene). Names were converted to human gene symbols, whatever the organism studied; row order is not kept.

Column: mmc5.xlsx-phESC_nhESC_pred-proteins-Protein
Caption: Table S4. SiPer perditions for cellular conversion cases
Genes (420): A2M AAAS ABL1 ABL2 ACTB ACTG1 ACTL6A ACTR10 ACTR1A ACTR2 ACTR8 ACVR2A ACVR2B ADAMTS13 ADCY1 ADCY2 ADCY3 ADCY4 ADCY5 ADCY6 ADCY7 ADCY8 ADCY9 ADORA1 ADORA2A ADORA2B ADRA1A ADRA1D ADRA2A ADRA2C ADRB1 ADRB2 ADRB3 AGT AGTR1 AHR AHSG AKT1 ALB AMHR2 APEX1 APLNR APOA1 APOB APOE APP AR ARTN ATF2 ATM ATP2B4 ATP6V1A B3GAT3 B4GALT1 BAK1 BAX BBC3 BCHE BCL2 BCL2L1 BCL2L11 BDKRB1 BID BIRC5 BIRC6 BMP7 BMPR2 BRD4 BRIP1 BTK C3 CALR CASP3 CASP8 CASP9 CASR CAV1 CCL2 CCL25 CCL28 CCND1 CCR1 CCR10 CCR3 CCR4 CCR5 CCR8 CCR9 CD209 CD36 CD4 CD80 CDC14A CDC14B CDC25A CDH1 CDH2 CDK1 CDK2 CDKN1A CDKN3 CEACAM1 CEBPA CEBPB CEBPD CFD CFH CFTR CHD2 CHD3 CHD4 CHD8 CHD9 CHEK1 CHEK2 CHRM1 CHRM2 CHRM3 CHRM4 CHRM5 CHRNA3 CHRNA7 CHRNB2 CHRNB4 CHRNG CNR1 CNR2 CP CREB1 CSF1R CSK CTNNB1 CTSB CXCL1 CXCL11 CXCL12 CXCL16 CXCL2 CXCL3 CXCL5 CXCL6 CXCL8 CXCR1 CXCR2 CXCR4 CXCR5 CXCR6 CYLD DAB2 DIABLO DNMT1 DRD2 DRD3 DRD5 DUSP1 DUSP6 DVL1 DVL2 DVL3 EDN1 EGFR EIF2AK3 EIF4EBP1 ELK1 EPHA2 EPHA3 EPHA4 EPHA5 EPHA6 EPHA8 EPHB1 EPHB2 EPO ERBB2 ERBB3 ERBB4 ERCC2 ESR1 ESR2 F2 FGF7 FLT1 FLT4 FN1 FOXO1 FPR1 FSHR GABBR1 GABBR2 GADD45A GANAB GCG GHSR GIPR GLP1R GNAI1 GNAI2 GNAI3 GNAS GNAT3 GNG2 GPC1 GRIN1 GRIN2A GRIN2C GRIN2D GRIN3A GRK2 GRM2 GRM3 GRM4 GRM5 GRM7 GRM8 GRN GSK3A GSK3B HDAC1 HDAC2 HDAC3 HDAC4 HDAC9 HIF1A HIPK2 HNF4A HRH1 HRH2 HSF1 HSP90AA1 HSPA8 HSPB1 HTR1A HTR1B HTR1D HTR1E HTR1F HTR2B HTR2C HTR4 HTR5A HTR6 HTR7 ICAM1 IGF1R IGF2 IKBKB IL1B IL4 IL5 IL6 IL6R ILK INSR IRS1 ITGA9 ITGAV ITGB1 JAK3 JUN KCNH2 KCNQ3 KDR KIT KNG1 LCK LDLR LEP LIFR LPAR1 LPAR2 LPAR3 LRP2 LRRK2 MAP2K1 MAP2K2 MAP2K5 MAPK1 MAPK14 MAPK3 MAPK7 MAPK8 MAPK9 MCL1 MELTF MMP1 MMP2 MPO MTNR1A MTNR1B MTOR MYC MYL7 NFATC4 NFE2L2 NFKB1 NFKBIA NOS1 NOS2 NOS3 NPHS1 NPPA NPY NPY1R NQO1 NR3C1 NR3C2 NRP1 NRP2 NTRK1 NTRK2 OPRK1 OPRL1 OPRM1 P2RY12 PDYN PENK PER2 PGR PIK3C2B PIK3CA PIK3CB PIK3CD PIK3CG PIN1 PKM PLAT PLAU PLCB2 PLCB3 PLCG1 POMC PPARA PPARD PPARG PPBP PPP1R1B PRKAA2 PRKAB1 PRKCA PRKDC PRL PRNP PROC PTEN PTGER3 PTGFR PTGS1 PTGS2 PTK2B RAC1 RAF1 RB1 RELA REN RET RGS1 RGS10 RGS14 RGS19 RGS20 RGS4 RGS6 RGS7 RHOA RNF34 RPL6 RPS6KB1 S1PR1 S1PR2 S1PR3 S1PR4 S1PR5 SCN2A SERPINA1 SERPINE1 SIRPA SLC18A2 SOD1 SP1 SPTAN1 SRC SREBF2 SST SSTR1 SSTR2 STAT3 STAT5B SUCNR1 TCF4 TGFA TGFB1 THBS2 TLR3 TLR4 TNFSF10 TP53 TP63 TSHR TTL TUBA1A TUBA1B TUBA1C TUBA3E TUBA4A TUBA8 TUBB TUBB1 TUBB2A TUBB2B TUBB3 TUBB4A TUBB4B TUBB6 TUBB8 TUBG1 TYRO3 VCL VEGFA VIPR2 YES1

Column: mmc5.xlsx-phESC_nhESC_pred-perturbagens-Targets
Caption: Table S4. SiPer perditions for cellular conversion cases
Genes (85): ABL1 ADORA1 ADRB2 AKT1 ANXA1 APOB BDNF BMP2 BMP4 BMP6 BTC C3AR1 CAMP CCL1 CCL2 CCL24 CCL25 CCL5 CCR4 CDK2 CFTR CNTF COL4A1 CSF2 CTF1 CTNNB1 CXCL1 CXCL10 CXCL11 CXCL6 CXCL8 CXCR2 CXCR3 EFNB3 EGF EGFR ERBB2 F2 FGB FGF1 FGF2 FGF4 FGFR4 FLT4 FST GAS6 GCG GDNF GNAS GRM5 GSK3B HBEGF HDAC1 HSP90AA1 IGF1 IKBKB IL16 IL1B IL4 IL6 IL6R INHBA INS KDR LIF LPAR1 MTOR NPR1 NRG1 NRTN OPRK1 OSM PDGFC PIK3CG PRL PTGDR2 RELA S1PR1 TGFA TGFB1 TGFBR1 TLR4 VEGFA VTN XCR1

Column: mmc5.xlsx-hNES_hProgFPM_pred-proteins-Protein
Caption: Table S4. SiPer perditions for cellular conversion cases
Genes (176): ABL1 AGTR1 AHR AKT1 AR ATM AURKA BACE1 BACE2 BAD BAK1 BAX BCL2 BCL2L1 BCL2L11 BID BLM BMP2 BMPR2 BRAF BRD4 CALM3 CASP2 CASP3 CASP6 CASP7 CASP8 CASP9 CAV1 CCL2 CCND1 CDK1 CDK2 CDK4 CDK6 CDKN1A CDKN1B CDKN2B CFLAR CHEK1 CHEK2 CHRM2 CHRM3 CHRNA7 CHUK CLK4 CSNK2A1 CSNK2A2 CTNNB1 CTSD DKK1 DNMT1 DRD2 DRD4 DYRK1A DYRK1B DYRK2 EDN1 EGF EGFR EIF2A EIF2AK3 EIF4E EIF4EBP1 ERBB2 ERBB3 ERBB4 ESR2 FGFR1 FGFR2 FGFR3 FGFR4 FLT4 FOS GSK3A GSK3B H2AX HDAC1 HDAC2 HDAC3 HDAC6 HDAC7 HDAC9 HIF1A HRAS HRH2 HSF1 HSP90AA1 HSP90AB1 HSP90B1 HSPB1 HTR2A IGF1 IGF1R IGFBP3 IKBKB IRAK1 IRS1 JUN KCNH2 KDM2B KDR KIT LDLR LMNA MAP2K1 MAP2K2 MAP2K5 MAP3K1 MAPK1 MAPK11 MAPK14 MAPK3 MAPK8 MAPK9 MCL1 MKNK1 MLH1 MMP14 MMP2 MPG MSH2 MSH6 MTOR MUTYH NFE2L2 NFKB1 NFKBIA NPM1 NR1H3 NR3C1 NRP1 OPRK1 OPRM1 PDGFB PDGFRA PDGFRB PDPK1 PIK3CA PIK3CB PIK3CD PIM1 PLAT PMS2 PPARA PPARD PPP2R2A PPP2R5C PPP2R5E PRKAA1 PRKCA PTK2 RAC1 RAF1 RARB RB1 RELA RIPK2 RPS6 RPS6KB1 SDC2 SERPINE1 SLK SRC SREBF1 STAT3 STK10 STK4 TLR4 TNIK TP53 VEGFA WEE1 XBP1 XIAP YES1

Column: mmc5.xlsx-hNES_hProgFPM_pred-perturbagens-Targets
Caption: Table S4. SiPer perditions for cellular conversion cases
Genes (52): ANXA1 APOE AR BDNF BMP2 BMP4 BMP6 BTC CAMP CCL2 CCR2 CCR5 CDK2 CDK4 CHRM3 CSF2 CXCL8 DKK1 EGF EGFR ERBB2 FGF1 FGF10 FGF18 FGF19 FGF2 FGF20 FGF4 FGF5 FGF8 FST GSK3A HBEGF HDAC3 HGF HIF1A HTR2A IGF1 INS KDR MTOR NR3C1 NRG1 OPRK1 PDGFC RELA S1PR1 TGFA TGFB1 TLR4 VEGFA VTN

Column: mmc5.xlsx-HEF_iN_pred-proteins-Protein
Caption: Table S4. SiPer perditions for cellular conversion cases
Genes (216): ABL1 ABL2 ACVR1 ADORA1 ADRA1D ADRA2C ADRB1 ADRB2 AHR AKT1 APOB APP AR ARNT ATF2 ATM ATR AURKA AURKB AXL BAK1 BAX BCL2 BCL2L1 BCL2L11 BID BIRC5 BMPR1B CASK CASP3 CASP7 CASP8 CASP9 CAV1 CCL2 CCND2 CDC25C CDK1 CDK2 CDK7 CEBPB CFLAR CHEK1 CHEK2 CHRM2 CHRM3 CHRNA7 CHUK CSF1R CSK CTNNB1 CTSD CXCL8 DDB1 DDR1 DNMT1 DRD1 DRD4 EGFR EIF2AK3 EIF4EBP1 ELK1 ENG EPHA2 EPHA4 EPHB1 ERBB2 ERBB3 ESR1 ESR2 FADD FAS FDPS FER FES FGF2 FGFR2 FLT1 FLT4 FOS FOXO1 FOXO3 GAD1 GADD45A GNAS GNGT1 GNRHR GRIN2B GSK3A GSK3B H2AX HDAC1 HDAC2 HDAC3 HDAC4 HDAC5 HDAC6 HDAC8 HDAC9 HIF1A HRH1 HRH2 HSF1 HSP90AA1 HTR1B HTR2B HTR7 IGF1 IGF1R IGF2 IGFBP3 IKBKB IL6 INSR IRAK1 IRS1 JAK1 JAK2 JAK3 JUN KCNH2 KDR KIT LRRK2 MAP2K1 MAP2K2 MAP2K5 MAP3K2 MAP3K20 MAP3K3 MAP3K7 MAP4K3 MAP4K5 MAPK1 MAPK14 MAPK3 MAPK8 MAPK9 MCL1 MET MKNK1 MMP2 MTOR MUSK MYLK MYO5A NFE2L2 NFKB1 NFKBIA NOS3 NR1H3 NR3C1 NR3C2 NTRK2 NTRK3 PAK1 PDGFRA PDGFRB PIK3C2B PIK3C3 PIK3CA PIK3CB PIK3CD PIK3R1 PIK3R4 PLAU PLCG1 PLK1 PLK2 PLK4 POMC PPARA PPARD PPARG PPP2CA PPP2CB PRKAA1 PRKACA PRKCA PRKCD PRKD1 PRKDC PRL PTEN PTGS2 PTK2 PTK2B RAF1 RB1 RELA RET RPS6 RPS6KB1 SIK2 SLC12A2 SLC18A2 SLC9A1 SLK SP1 SRC SREBF2 STAT3 STK10 TEK TGFB1 TLR4 TNFRSF10B TNK2 TP53 TSC2 TUBA4A TXNRD1 TYRO3 VEGFA WEE1 YES1

Column: mmc5.xlsx-HDF_iBA_pred-proteins-Protein
Caption: Table S4. SiPer perditions for cellular conversion cases
Genes (202): ABCA1 ABCC3 ADRA1A ADRA1B ADRA1D ADRA2A ADRA2C ADRB1 ADRB2 AHR AHSG AKT1 ALB ANPEP APP AR ATF3 ATF4 BAD BAX BBC3 BCL2 BCL2L1 BCL2L11 BIRC2 BMP2 CALM3 CASP2 CASP3 CASP7 CASP8 CASP9 CAV1 CD44 CDK2 CDK4 CDK5 CFLAR CHRM1 CHRM3 CHRM5 CNR1 CNR2 CNTF COL6A3 CP CREB1 CSF2 CSNK2A1 CSNK2A2 CSNK2B CTNNB1 CXCL10 CXCL8 CXCR4 CYBA DRD2 DRD3 EGF EGFR EIF2A EIF2AK3 EIF2S1 EIF4EBP1 ERBB2 ERBB3 ERBB4 ESR1 ESR2 FASLG FGF2 FGFR4 FKBP1A FN1 FOS FSHR GRIA1 GRIA2 GRIA4 GRIK1 GRIK2 GRN GSK3B HLA-A HLA-B HLA-C HLA-F HLA-G HNF4A HRH1 HSP90AA1 HSPA5 HSPB1 HTR1A HTR1D HTR2B HTR2C HTR6 HTR7 IFNG IGF1 IL12RB1 IL12RB2 IL13 IL1B IL23R IL2RA IL2RB IL2RG IL5 IL6 IL6R IL6ST JAK1 JAK2 JUN KCNH2 KCNQ3 KDR LEP LRRK2 MAP2K1 MAP2K3 MAP2K4 MAP2K6 MAPK1 MAPK14 MAPK3 MAPK8 MAPK9 MCL1 MMP1 MMP2 MTOR NAMPT NFE2L2 NGFR NOS2 NOS3 NOTCH1 NR1H3 NR3C1 NR3C2 NR6A1 NRP1 NTRK2 OPRM1 PER2 PGR PIN1 PINK1 PLAT PLAU POMC POU5F1 PPARA PPARD PPARG PRKAA1 PRKCA PRKCD PRKCQ PTGS1 PTGS2 RAF1 RARA RARB RARG RB1 RELA RORA RPS6KB1 RRM1 RXRA RXRB SERPINA1 SERPINE1 SLC18A2 SNCA SPHK1 SPTAN1 SQSTM1 SREBF2 STAT3 STAT5B SYK TGFB1 TGM2 THRA THRB TNF TNFSF10 TP53 TRAF1 TUBA1A TUBB TUBB4B VCAM1 VDR VEGFA XBP1 YWHAG

Column: mmc5.xlsx-HDF_iBA_pred-perturbagens-Targets
Caption: Table S4. SiPer perditions for cellular conversion cases
Genes (68): ADRB2 ANXA1 BDNF BMP2 BTC CAMP CASP3 CDK5 CHRM1 CHRM3 CNTF CSF2 CSNK2A1 CTF1 CXCL10 CXCL8 CXCR3 CXCR4 EGF EGFR ERBB2 FGF1 FGF10 FGF18 FGF19 FGF2 FGF4 FGF5 FGF8 FGFR4 HBEGF HGF IFNG IGF1 IL12B IL13 IL15 IL1B IL1R1 IL2 IL21 IL4 IL6 IL6R ITGA4 KDR LIF MMP2 MTOR NR3C1 NRG1 NTS OPRK1 OSM PDGFC PPARA PPARG PTGDR2 RELA SPHK1 STAT3 TBXA2R TGFA TGFB1 TNF TP53 VEGFA VTN

Column: mmc5.xlsx-MSC_PP_pred-proteins-Protein
Caption: Table S4. SiPer perditions for cellular conversion cases
Genes (101): ACVRL1 ADRA2A ADRA2C AHR AKT1 ALB AR ATM BAK1 BAX BCL2 BCL2L1 BID BRD4 CASP2 CASP3 CASP7 CASP8 CASP9 CAV1 CCL2 CCND1 CDK4 CHRM5 CHUK CXCL8 CXCR4 DRD2 EGFR EIF2A EIF2AK3 ELK1 ENG ESR1 ESR2 F2 FLT1 FLT3 GSK3A GSK3B H2AX H3-4 HDAC1 HDAC10 HDAC11 HDAC2 HDAC3 HDAC4 HDAC5 HDAC6 HDAC7 HDAC8 HDAC9 HRH1 HTR2B HTR7 IKBKB IL10 IL1B IL4 IL6 INSR ITGAV ITGB8 JAK3 JUN KDR MAP1LC3B MAP2K1 MAP2K2 MAPK1 MAPK11 MAPK3 MMP2 MMP9 MTOR NFKBIA NQO1 NR3C1 PDGFRB PDPK1 PIM1 PPARA PPARD PPARG PTGS2 RAF1 RB1 RELA RPS6 SDC2 SIX1 SOX17 SRC STAT3 TGFBR1 TGFBR2 TNF TNFSF10 TP53 VEGFA

Column: mmc5.xlsx-MSC_PP_pred-perturbagens-Targets
Caption: Table S4. SiPer perditions for cellular conversion cases
Genes (42): ANXA1 BMP2 BTC CAMP CCL2 CCR2 CCR5 COL4A1 CSF2 CXCL8 CXCR4 EGF EGFR F2 FGB FGF1 FGF2 GSK3B HBEGF HDAC1 HGF HRH1 IGF1 IL10 IL1B IL4 IL6 INHBA INS KDR MMP2 PDGFC PTGDR2 TGFA TGFB1 TGFB2 TGFB3 TGFBR1 TGFBR2 TNF VEGFA VTN

Column: mmc5.xlsx-MSC_ADP_pred-proteins-Protein
Caption: Table S4. SiPer perditions for cellular conversion cases
Genes (280): ABL1 ACVRL1 ADCY1 ADCY2 ADCY5 ADORA1 ADORA2A ADORA2B ADRA1A ADRA1B ADRA1D ADRA2A ADRA2C ADRB2 ADRB3 AGT AHR AHSG AKT1 APOA1 APOB APOE APP AR ATM ATR AXL BAD BCL2 BCL2L1 BCL2L11 BDKRB1 BID BLK CALM3 CAMK2A CASP2 CASP3 CASP6 CASP7 CASP8 CASP9 CAV1 CCL2 CCND2 CCR4 CCR8 CDK1 CDK2 CDK5 CDKN1B CFTR CHEK2 CHRM1 CHRM2 CHRM3 CHRM4 CHRM5 CHUK CREB1 CSF1R CSF2 CSK CSNK1E CTNNB1 CXCL8 CXCR4 CYSLTR1 DDR1 DDR2 DRD1 DRD2 DRD4 EAF2 EDN1 EGFR EIF2A EIF2AK4 ENG EPHA6 EPHB2 ERBB2 ERBB3 ERBB4 ESR1 ESR2 ESRRG F2 FDPS FGFR2 FGR FLT1 FLT3 FLT4 FNTA FNTB FOXO3 FSHB FYN GNA11 GNAQ GNG2 GNRH1 GNRHR GRN GSK3B H2AX HDAC1 HDAC10 HDAC2 HDAC3 HDAC4 HDAC5 HDAC6 HDAC7 HDAC8 HDAC9 HNF4A HRAS HRH1 HRH2 HSPB1 HSPG2 HTR1A HTR1B HTR1F HTR2A HTR2B HTR2C HTR7 IFIH1 IFNAR1 IFNAR2 IFNG IFNGR1 IFNGR2 IGF1R IGF2 IKBKB IL13RA1 IL13RA2 IL1B IL2 IL4 IL4R IL6 IRF3 ITGAL ITGAV ITGB8 JAK3 JUN KCNH2 KDR KIT KNG1 KRAS LDLR LEP LPAR1 LPAR2 LPAR3 LPL LRRK2 LTB4R2 MAP2K1 MAP2K2 MAP2K5 MAP3K3 MAP3K4 MAP3K9 MAP4K1 MAP4K2 MAP4K3 MAP4K5 MAPK1 MAPK14 MAPK3 MAPK8 MINK1 MKNK1 MMP1 MMP2 MMP9 MTOR MYL7 MYLK NEK2 NFKBIA NOS3 NR0B2 NR1H3 NR1H4 NR2C2 NR2E1 NR2F1 NR2F2 NR2F6 NR3C1 NR3C2 NR6A1 NRP1 NTRK2 NUAK2 OPRK1 OPRM1 PAK1 PDGFRB PER2 PGR PIK3CA PIK3CB PIK3CD PIK3CG PIN1 PLAT PLAU POMC PPARA PPARD PPARG PTGER1 PTGER3 PTGER4 PTGS2 PTK2 PTK6 RAC1 RAF1 RAP1A RARA RARB RARG RB1 RELA RGS18 RGS19 RGS2 RHOA RIGI RIPK2 RPS6 RPS6KB1 RXRA RXRB SDC2 SERPINE1 SIK1 SIK2 SLC18A2 SLK SPTAN1 SRC SREBF2 STAT3 STAT5B STK10 STK24 STK26 STK3 STK4 TBXA2R TEC TEK TGFBR1 TGFBR2 THRA THRB TLR3 TLR4 TLR7 TNF TNFSF10 TNIK TNK2 TP53 TYRO3 VDR VEGFA YES1

Column: mmc5.xlsx-MSC_ADP_pred-perturbagens-Targets
Caption: Table S4. SiPer perditions for cellular conversion cases
Genes (79): ADORA1 ADORA2B ADRB2 AGTR2 ANGPT2 ANGPT4 ANXA1 APOE BDNF BMP2 CAMP CCL2 CCL5 CCR2 CCR4 CCR5 CHRM1 CHRM3 COL4A1 CSF2 CXCL8 CXCR4 EFNA3 EFNA4 EFNB3 EGF EGFR ERBB2 F2 FGB FGF1 FGF10 FGF18 FGF19 FGF2 FGF4 FGF5 FGF8 FLT4 GAS6 HBEGF HGF HTR2A IFNA1 IFNA13 IFNA2 IFNG IFNW1 IGF1 IL13 IL1B IL1R1 IL2 IL4 IL4R IL6 INHBA INS JUN KDR LPAR1 NR3C1 NRG1 OPRK1 PDGFC PPARA PTGDR2 PTGS2 RELA TBXA2R TGFA TGFB1 TGFB2 TGFB3 TLR4 TNF TP53 VEGFA VTN

Column: mmc5.xlsx-Mono_Macro_pred-proteins-Protein
Caption: Table S4. SiPer perditions for cellular conversion cases
Genes (282): ABL2 ADCY2 ADCY3 ADCY4 ADCY7 ADCY9 ADORA1 ADORA2A ADORA2B ADRB1 ADRB2 AHR AKT1 AKT2 AKT3 APP ATF2 ATP2B4 AURKA AVPR2 BAD BAX BCL2 BCL2L1 BID BIRC3 BIRC5 BRAF BTK CALM3 CASP3 CASP7 CASP8 CASP9 CCL2 CCR4 CD28 CDK1 CDK2 CDK4 CDK6 CDKN1A CDKN1B CEBPA CHEK1 CHRM3 CLTA CLTC CNR2 COX5A CREB1 CSF1R CSNK1E CTSB CXCL16 CXCL8 DRD4 EIF2A EIF2S1 ELK1 EPHB2 ERBB2 ERBB3 ESR1 ESR2 F2R FAS FASLG FGFR1 FGR FLT1 FLT3 FLT4 FOS FOXO1 GIPR GNAS GNG2 GP1BA GP9 GRIK4 GSK3A GSK3B HDAC1 HDAC10 HDAC2 HDAC3 HDAC4 HDAC5 HDAC6 HDAC7 HDAC8 HDAC9 HIF1A HIPK2 HLA-A HLA-B HLA-C HLA-F HLA-G HRH1 HRH2 HSP90AA1 HSPG2 HTR1F HTR7 IFIH1 IFNAR1 IFNAR2 IFNG IFNGR1 IFNGR2 IFNL1 IKBKB IL10 IL10RA IL10RB IL12RB1 IL12RB2 IL1B IL1R1 IL1R2 IL1RAP IL23R IL6 IL6R IL6ST IRF3 ITGA9 ITGAV ITGB1 ITK JAK3 JUN KCNH2 KIT LCK LRRK2 LTBR MAP2K1 MAP2K2 MAP3K10 MAP3K11 MAP3K2 MAP4K5 MAPK1 MAPK12 MAPK14 MAPK3 MAPK8 MAPK9 MC1R MCL1 MKNK2 MLST8 MMP25 MMP9 MTOR MYC NFATC1 NFE2L2 NFKBIA NOS3 NOTCH1 NR1H3 NR3C1 NR3C2 NR6A1 NRP1 NTRK1 OPRD1 OPRL1 OSM PDGFRA PDGFRB PIK3C2B PIK3C3 PIK3CA PIK3CB PIK3CD PIK3CG PIP4K2C PKN1 PKN2 PLA2G7 PLK1 PLK3 POMC POU5F1 PPARA PPARD PPARG PPBP PRKAA1 PRKAB1 PRKACA PRKACB PRKAG1 PRKCA PRKCB PRKCD PRKCE PRKCG PRKCH PRKCQ PRKCZ PRKDC PRNP PTGDR PTGER2 PTGER3 PTGER4 PTGIR PTGS2 PTK2 PVR RAF1 RARA RARG RASSF1 RB1 RELA RET RIGI RIPK1 RPL3 RPS6KA1 RPS6KA2 RPS6KA3 RPS6KA4 RPS6KA6 RPS6KB1 RPS6KB2 RRM1 RRM2 RXRA RXRB S100B SERPINE1 SERPINE2 SGK1 SH2B3 SIRPA SLK SMAD2 SP1 SPHK1 SPHK2 SREBF1 SREBF2 STAT3 STK10 STK26 SYK TAOK1 TAOK2 TAOK3 TGFB1 TLR1 TLR2 TLR3 TLR4 TLR7 TLR8 TNF TNFRSF1A TNFRSF1B TNFRSF21 TNFSF10 TP53 TRAF2 TTK TUBA1A TUBB TUBB4B TXK TXN TXNRD1 TYRO3 VEGFA VIPR2 WEE1

Column: mmc3.xlsx-Developmental_TFs-Symbol
Caption: Table S2. Frequency of developmental TFs and pioneer TFs in NCPC
Genes (34): ATOH1 BHLHE40 BHLHE41 GATA1 GATA2 GATA3 GATA4 GATA5 GATA6 HAND1 HAND2 HES1 HEY1 HEY2 HMGA1 HMGA2 HMGB1 HMGN1 MYC NEUROD1 NEUROD2 OLIG1 OLIG2 PAX1 PAX2 PAX3 PAX4 PAX5 PAX6 PAX7 PAX8 PAX9 TWIST1 TWIST2

Column: mmc3.xlsx-Pioneer_TFs-Symbol
Caption: Table S2. Frequency of developmental TFs and pioneer TFs in NCPC
Genes (40): ARID3A ASCL1 CDX2 CEBPA CEBPB DMRT1 EOMES ESRRB FOXA1 FOXA2 FOXA3 FOXD3 FOXG1 FOXO1 GATA1 GATA2 GATA3 GATA4 GRHL2 HNF4A IRF8 ISL1 KLF1 KLF4 MEIS1 MESP1 MYF5 MYOD1 NEUROD1 NEUROG2 PAX6 PAX7 PBX1 POU5F1 SOX10 SOX2 SOX3 SOX9 SPI1 TP63
